Source: Rummagene, which extracts columns of genes from supplementary tables. Genes are given as human symbols even where the study used another organism, and not in the table's order.

Genes (11): CALD1, CD164, CD200, CXCL12, FMO3, HSPA8, MCAM, NT5E, RUNX2, SOST, SPARCL1
Column: sj-docx-1-tej-10.1177_20417314231169375.docx-0-SNA_Target
Caption: sj-docx-1-tej-10.1177_20417314231169375 – Supplemental material for Single-cell RNA-sequence analysis of human bone marrow reveals new targets for isolation of skeletal stem cells using spherical nucleic acids  Click here for additional data file

Paper: PMC10192814
